Paper: PMC10157396
Gene lists read by software from the paper's tables and supplementary files (Rummagene). Names were converted to human gene symbols, whatever the organism studied; row order is not kept.

Column: Table_2.docx-0-Gene
Caption: Click here for additional data file
Genes (10): ACTB ATP13A2 ATP7A CD274 COX17 CTLA4 F5 PDCD1 PRNP SNCA

Column: Table_1.docx-0-Gene_symbol
Caption: (http://geneontology.org/) and a published paper (16). The full list of CRGs is provided in **Supplementary Table 1**  Click here for additional data file
Genes (61): AANAT ABCB6 ACR ADNP ALB ANKRD9 AOC1 AOC2 AOC3 AQP1 ARF1 ATP13A2 ATP7A ATP7B BECN1 CCDC22 COA6 COX17 COX19 CP CUTA CUTC DAXX DBH DLAT DLD F5 F8 FDX1 HAMP HEPH LIAS LIPT1 LOXL1 LOXL4 MT-CO1 MT-CO2 MT1B MT1H MT1HL1 MT2A MT3 MT4 NFE2L2 OR5AR1 PAM PRND PRNP SCO1 SCO2 SLC11A2 SLC31A1 SLC31A2 SNCA SNCB SOD1 STEAP2 STEAP4 SUMF1 TFRC XIAP

Column: Table_3.docx-0-Gene
Caption: Click here for additional data file
Genes (7): ALB ATP13A2 ATP7A COX17 F5 PRNP SNCA
